Gene lists read by software from the paper's tables and supplementary files (Rummagene). Names were converted to human gene symbols, whatever the organism studied; row order is not kept.

Genes (7): GLS, GAPDH, G6PD, HK2, PHGDH, ALDOA, PKM
Column: ijms-26-01879.nxml-Table_1-Enzymes

Paper: PMC11900028
